Paper: PMC12622282
Source: Rummagene, which extracts columns of genes from supplementary tables. Genes are given as human symbols even where the study used another organism, and not in the table's order.

Column: op-21-1638.nxml-TABLE_A2-Gene
Genes (14): BRCA2, RAD51D, POT1, CDH1, BRIP1, PALB2, BRCA1, MITF, RAD51C, HOXB13, MSH6, CHEK2, ATM, CDKN2A
